Paper: PMC8497123
Source: Rummagene, which extracts columns of genes from supplementary tables. Genes are given as human symbols even where the study used another organism, and not in the table's order.

Column: CIN2021-8922656.nxml--Labels
Caption: As shown in **Table 1**  Operation condition modesC1C2C3C4C5C6C7
Genes (6): C5, C7, C2, C6, C4A, C3
